Paper: PMC9932992 (part 1 of 2)
Source: Rummagene, which extracts columns of genes from supplementary tables. Genes are given as human symbols even where the study used another organism, and not in the table's order.

Column: main.nxml--Region
Caption: genes, SHOX and SLC25A6, rank in the more constrained half of the comparison group (**Table 2**)  X chromosome genes that may drive the phenotypic impacts of variation in Xi copy numberLCLNPXKDM5CSMC1AZFXRBBP7DDX3XCDK16DLG3USP9XBCORPAR1SHOX
Genes (10): BCOR, CDK16, DDX3X, DLG3, KDM5C, RBBP7, SHOX, SMC1A, USP9X, ZFX

Column: mmc6.xlsx-S5-Table_S5_Linear_regression_results_for_expressed_Chr_21_genes_related_to_Figure_3_and_S11; mmc6.xlsx-S5-Unnamed_25; mmc6.xlsx-S5-Unnamed_28
Caption: See also Tables S4 and **S5**  Table S5. Linear regression results for expressed Chr 21 genes, related to Figures 3 and S11
Genes (95): ABCG1, ADARB1, AGPAT3, APP, ATP5PF, ATP5PO, BACH1, BRWD1, BTG3, C21orf58, C21orf91, C2CD2, CBR1, CCT8, CFAP298, CFAP298-TCP10L, CFAP410, CHAF1B, CLDN14, CLIC6, CRYZL1, CSTB, DIP2A, DONSON, DYRK1A, ETS2, GABPA, GART, GET1, HEMK2, HLCS, HMGN1, HSPA13, IFNAR1, IFNAR2, IFNGR2, IL10RB, ITGB2, JAM2, LSS, LTN1, MAP3K7CL, MCM3AP, MIS18A, MORC3, MRPL39, MRPS6, MX1, MX2, NDUFV3, NRIP1, PAXBP1, PCNT, PDXK, PFKL, PIGP, PKNOX1, POFUT2, PRDM15, PRMT2, PSMG1, PTTG1IP, RCAN1, RRP1, RRP1B, RSPH1, RUNX1, RWDD2B, SAMSN1, SCAF4, SETD4, SH3BGR, SLC19A1, SLC37A1, SLC5A3, SLX9, SOD1, SON, SPATC1L, SUMO3, SYNJ1, TIAM1, TMEM50B, TMPRSS3, TRAPPC10, TRPM2, TTC3, UBE2G2, URB1, USP16, USP25, VPS26C, WDR4, YBEY, ZBTB21

Column: mmc6.xlsx-S5-Unnamed_27
Caption: See also Tables S4 and **S5**  Table S5. Linear regression results for expressed Chr 21 genes, related to Figures 3 and S11
Genes (94): ABCG1, ADARB1, AGPAT3, APP, ATP5PF, ATP5PO, BACH1, BRWD1, BTG3, C21orf58, C21orf91, C2CD2, CBR1, CCT8, CFAP298, CFAP410, CHAF1B, CLDN14, CLIC6, CRYZL1, CSTB, DIP2A, DONSON, DYRK1A, ETS2, GABPA, GART, GET1, HEMK2, HLCS, HMGN1, HSPA13, IFNAR1, IFNAR2, IFNGR2, IL10RB, ITGB2, JAM2, LSS, LTN1, MAP3K7CL, MCM3AP, MIS18A, MORC3, MRPL39, MRPS6, MX1, MX2, NDUFV3, NRIP1, PAXBP1, PCNT, PDXK, PFKL, PIGP, PKNOX1, POFUT2, PRDM15, PRMT2, PSMG1, PTTG1IP, RCAN1, RRP1, RRP1B, RSPH1, RUNX1, RWDD2B, SAMSN1, SCAF4, SETD4, SH3BGR, SLC19A1, SLC37A1, SLC5A3, SLX9, SOD1, SON, SPATC1L, SUMO3, SYNJ1, TIAM1, TMEM50B, TMPRSS3, TRAPPC10, TRPM2, TTC3, UBE2G2, URB1, USP16, USP25, VPS26C, WDR4, YBEY, ZBTB21

Column: mmc7.xlsx-S6A-Table_S6_Allelic_ratios_and_statistics_for_informative_Chr_X_genes_related_to_Figure_4_and_S12-19; mmc7.xlsx-S6A-Unnamed_1; mmc7.xlsx-S6C-Table_S6C_Allelic_ratios_and_statistics_for_Chr_X_genes; mmc7.xlsx-S6C-Unnamed_1
Caption: annotations of each expressed gene’s XCI status from studies of allele-specific expression13,14,15,16,18 (STAR Methods; **Table S6**)  Table S6. Allelic ratios and statistics for informative Chr X genes, related to Figures 4 and S12–S19
Genes (417): ABCB7, ABCD1, ACOT9, ACSL4, AFF2, AIFM1, AKAP17A, ALG13, AMER1, AMMECR1, AMOT, AP1S2, APEX2, APOO, APOOL, AR, ARAF, ARHGAP4, ARHGAP6, ARHGEF6, ARHGEF9, ARMCX1, ARMCX2, ARMCX3, ARMCX4, ARMCX5, ARMCX6, ARSD, ASMTL, ATG4A, ATP11C, ATP6AP1, ATP6AP2, ATP7A, ATRX, BCAP31, BCLAF3, BCOR, BCORL1, BEX2, BEX3, BEX4, BEX5, BGN, BRCC3, BRWD3, BTK, C1GALT1C1, CA5B, CASK, CCDC120, CCDC22, CCNQ, CD99, CD99L2, CDK16, CDKL5, CENPI, CETN2, CFP, CHIC1, CHM, CHST7, CLCN5, CLIC2, CMC4, COX7B, CSTF2, CTPS2, CUL4B, CXCR3, CXorf38, CXorf65, CYBB, CYSLTR1, DDX3X, DHRSX, DIAPH2, DKC1, DLG3, DMD, DNASE1L1, DOCK11, DYNLT3, EBP, EDA2R, EFNB1, EIF1AX, EIF2S3, ELF4, ELK1, EMD, ENOX2, EOLA1, EOLA2, ERCC6L, F8, F8A1, F8A3, FAAH2, FAM120C, FAM156A, FAM156B, FAM199X, FAM3A, FAM50A, FANCB, FGD1, FGF13, FHL1, FLNA, FMR1, FOXO4, FTSJ1, FUNDC1, FUNDC2, G6PD, GABRE, GDI1, GEMIN8, GK, GLA, GNL3L, GPC4, GPKOW, GPR173, GPR174, GPRASP1, GPRASP2, GPRASP3, GRIA3, GRIPAP1, GRPR, GSPT2, GTPBP6, GYG2, HAUS7, HCCS, HCFC1, HDAC6, HDAC8, HDX, HEPH, HMGB3, HMGN5, HNRNPH2, HPRT1, HSD17B10, HTATSF1, HUWE1, IDH3G, IDS, IGBP1, IKBKG, IL13RA1, IL13RA2, IL2RG, IL3RA, IL9R, INTS6L, IQSEC2, IRAK1, ITM2A, JADE3, KANTR, KCND1, KDM5C, KDM6A, KIF4A, KLF8, KLHL15, KRABD4, LAGE3, LAMP2, LAS1L, LDOC1, LRCH2, MAGED1, MAGED2, MAGED4B, MAGEE1, MAGEH1, MAGT1, MAMLD1, MAP7D2, MAP7D3, MBNL3, MBTPS2, MCTS1, MECP2, MED12, MED14, MID1, MID1IP1, MID2, MMGT1, MORC4, MORF4L2, MOSPD1, MOSPD2, MPP1, MSL3, MSN, MTM1, MTMR1, MTMR8, MXRA5, NAA10, NAP1L3, NBDY, NDUFA1, NDUFB11, NHS, NHSL2, NKAP, NKRF, NONO, NSDHL, NUDT10, NUDT11, NXT2, OCRL, OFD1, OGT, OPHN1, OTUD5, P2RY10, P2RY8, PABIR2, PABIR3, PABPC5, PBDC1, PDHA1, PDK3, PDZD11, PGK1, PGRMC1, PHF6, PHF8, PHKA1, PHKA2, PIGA, PIM2, PIN4, PIR, PJA1, PLCXD1, PLP2, PLS3, PLXNA3, PLXNB3, PNPLA4, POLA1, PORCN, PPP1R3F, PPP2R3B, PQBP1, PRAF2, PRDX4, PRICKLE3, PRKX, PRPS1, PRPS2, PRRG1, PSMD10, PUDP, RAB33A, RAB39B, RAB9A, RADX, RAP2C, RBBP7, RBM10, RBM3, RBM41, RBMX, RBMX2, RENBP, RGN, RLIM, RNF113A, RNF128, RP2, RPGR, RPL10, RPL36A, RPL36A-HNRNPH2, RPL39, RPS4X, RPS6KA3, RPS6KA6, RRAGB, RTL5, RTL8A, RTL8B, RTL8C, SASH3, SAT1, SCML1, SCML2, SEPTIN6, SH3BGRL, SH3KBP1, SLC10A3, SLC16A2, SLC25A14, SLC25A43, SLC25A5, SLC25A53, SLC25A6, SLC35A2, SLC38A5, SLC6A8, SLC9A6, SLC9A7, SMARCA1, SMC1A, SMIM10, SMS, SNX12, SOWAHD, SPIN2B, SPIN3, SPIN4, SRPX, SRPX2, SSR4, STAG2, STARD8, STEEP1, STK26, STS, SUV39H1, SYAP1, SYTL4, TAB3, TAF1, TAF9B, TASL, TBC1D25, TBC1D8B, TBL1X, TCEAL1, TCEAL3, TCEAL4, TCEAL7, TCEAL8, TCEAL9, TCEANC, TFE3, THOC2, TIMM17B, TIMM8A, TIMP1, TLR7, TMEM164, TMEM185A, TMEM187, TMEM47, TMLHE, TMSB15A, TMSB15B, TMSB4X, TRAPPC2, TREX2, TRMT2B, TRO, TSC22D3, TSPAN6, TSPYL2, TSR2, TXLNG, UBA1, UBE2A, UBL4A, UBQLN2, UPF3B, UPRT, USP11, USP27X, USP9X, UTP14A, UXT, VAMP7, VBP1, VCF2, VMA21, WAS, WDR13, WDR44, WDR45, WWC3, XG, XIAP, XPNPEP2, YIPF6, YY2, ZBED1, ZBTB33, ZC4H2, ZDHHC9, ZFX, ZMYM3, ZNF182, ZNF185, ZNF275, ZNF280C, ZNF41, ZNF449, ZNF630, ZNF674, ZNF711, ZNF75D, ZNF81, ZRSR2, ZXDA, ZXDB

Column: mmc7.xlsx-S6D-Table_S6D_Per-gene_per-sample_AR_data_LCLs
Genes (277): ABCB7, ABCD1, ACOT9, ACSL4, AIFM1, AKAP17A, ALG13, AMER1, AMMECR1, AP1S2, APOO, APOOL, ARAF, ARHGAP4, ARHGAP6, ARHGEF6, ARHGEF9, ARMCX2, ARMCX3, ARMCX5, ARMCX6, ASMTL, ATG4A, ATP11C, ATP6AP1, ATP6AP2, ATP7A, ATRX, BCAP31, BCOR, BEX2, BEX4, BRCC3, BRWD3, BTK, C1GALT1C1, CA5B, CASK, CCDC22, CD99, CD99L2, CDKL5, CENPI, CETN2, CFP, CHIC1, CHM, CHST7, CLIC2, CSTF2, CTPS2, CUL4B, CXorf38, CXorf65, CYBB, CYSLTR1, DDX3X, DHRSX, DIAPH2, DKC1, DLG3, DMD, DNASE1L1, DOCK11, DYNLT3, EDA2R, EIF1AX, EIF2S3, ELF4, ELK1, ENOX2, ERCC6L, F8, FAAH2, FAM199X, FAM3A, FAM50A, FANCB, FHL1, FLNA, FMR1, FTSJ1, FUNDC1, G6PD, GDI1, GEMIN8, GK, GLA, GNL3L, GPKOW, GPR174, GRIPAP1, GSPT2, GTPBP6, HCCS, HCFC1, HDAC6, HDAC8, HDX, HMGB3, HMGN5, HNRNPH2, HTATSF1, HUWE1, IDH3G, IDS, IGBP1, IL13RA1, IL3RA, IRAK1, ITM2A, JADE3, KANTR, KDM5C, KDM6A, KIF4A, KLF8, KLHL15, KRABD4, LAGE3, LAMP2, LAS1L, MAGED1, MAGED2, MAGEH1, MAP7D2, MAP7D3, MBNL3, MBTPS2, MCTS1, MECP2, MED12, MED14, MID1IP1, MMGT1, MORF4L2, MOSPD1, MOSPD2, MPP1, MSL3, MTMR1, NAA10, NKRF, NONO, NSDHL, NXT2, OCRL, OFD1, OGT, OTUD5, P2RY10, P2RY8, PDHA1, PDK3, PGK1, PGRMC1, PHF6, PHF8, PHKA2, PIGA, PIM2, PIN4, PIR, PJA1, PLCXD1, PLP2, PLS3, PLXNA3, PNPLA4, POLA1, PPP1R3F, PRICKLE3, PRKX, PRPS1, PRPS2, PUDP, RAB39B, RAB9A, RAP2C, RBBP7, RBM3, RBM41, RBMX2, RENBP, RLIM, RNF113A, RP2, RPGR, RPL10, RPL36A, RPL39, RPS4X, RPS6KA3, RRAGB, SASH3, SAT1, SCML1, SH3BGRL, SLC10A3, SLC25A43, SLC25A5, SLC25A53, SLC25A6, SLC35A2, SLC38A5, SLC6A8, SLC9A6, SLC9A7, SMC1A, SMS, SNX12, SOWAHD, SPIN2B, SPIN3, SPIN4, SSR4, STK26, STS, SUV39H1, SYAP1, TAB3, TAF1, TAF9B, TBC1D25, TBC1D8B, TBL1X, TCEAL4, TCEANC, TFE3, THOC2, TIMM17B, TIMP1, TLR7, TMEM164, TMEM187, TMSB15B, TMSB4X, TRAPPC2, TRMT2B, TRO, TSC22D3, TSPYL2, TXLNG, UBA1, UBE2A, UBL4A, UBQLN2, UPF3B, UPRT, USP11, USP9X, UTP14A, VAMP7, VBP1, VCF2, VMA21, WDR13, WDR44, WDR45, WWC3, XIAP, YIPF6, ZBED1, ZBTB33, ZDHHC9, ZFX, ZMYM3, ZNF275, ZNF280C, ZNF41, ZNF449, ZNF630, ZNF711, ZNF75D, ZNF81, ZRSR2, ZXDB

Column: mmc7.xlsx-S6E-Table_S6E_Per-gene_per-sample_AR_data_fibroblasts
Genes (322): ABCB7, ABCD1, ACOT9, ACSL4, AFF2, AIFM1, AKAP17A, ALG13, AMER1, AMMECR1, AMOT, AP1S2, APOO, APOOL, AR, ARAF, ARHGEF6, ARHGEF9, ARMCX1, ARMCX2, ARMCX3, ARMCX4, ARMCX5, ARMCX6, ARSD, ASMTL, ATG4A, ATP11C, ATP6AP1, ATP6AP2, ATP7A, ATRX, BCAP31, BCOR, BCORL1, BEX4, BGN, BRCC3, BRWD3, C1GALT1C1, CA5B, CASK, CCDC120, CCDC22, CD99, CD99L2, CDK16, CDKL5, CENPI, CETN2, CHIC1, CHM, CHST7, CLCN5, CSTF2, CTPS2, CUL4B, CXorf38, DDX3X, DHRSX, DIAPH2, DKC1, DLG3, DMD, DNASE1L1, DOCK11, DYNLT3, EDA2R, EFNB1, EIF1AX, EIF2S3, ELF4, ELK1, ENOX2, ERCC6L, F8, FAM120C, FAM199X, FAM3A, FAM50A, FANCB, FGD1, FGF13, FHL1, FLNA, FMR1, FOXO4, FTSJ1, FUNDC1, FUNDC2, G6PD, GABRE, GDI1, GEMIN8, GK, GLA, GNL3L, GPC4, GPKOW, GPR173, GPRASP2, GPRASP3, GRIA3, GRIPAP1, GRPR, GSPT2, GTPBP6, GYG2, HCCS, HCFC1, HDAC6, HDAC8, HDX, HEPH, HMGB3, HMGN5, HNRNPH2, HTATSF1, HUWE1, IDS, IGBP1, IL13RA1, IL13RA2, IQSEC2, IRAK1, JADE3, KCND1, KDM5C, KDM6A, KIF4A, KLHL15, KRABD4, LAGE3, LAMP2, LAS1L, LDOC1, LRCH2, MAGED1, MAGED2, MAGEH1, MAGT1, MAMLD1, MAP7D3, MBNL3, MBTPS2, MECP2, MED12, MED14, MID1, MID1IP1, MID2, MMGT1, MORC4, MORF4L2, MOSPD1, MOSPD2, MPP1, MSL3, MSN, MTMR1, MXRA5, NAA10, NAP1L3, NHS, NHSL2, NONO, NSDHL, NUDT10, NUDT11, NXT2, OCRL, OPHN1, OTUD5, PABPC5, PDHA1, PDK3, PGK1, PGRMC1, PHF6, PHF8, PHKA1, PHKA2, PIGA, PIN4, PIR, PJA1, PLCXD1, PLP2, PLS3, PLXNA3, PLXNB3, PNPLA4, POLA1, PPP1R3F, PRDX4, PRICKLE3, PRKX, PRPS1, PRPS2, PRRG1, PUDP, RAB39B, RAB9A, RAP2C, RBBP7, RBM10, RBM3, RBM41, RBMX, RBMX2, RGN, RLIM, RNF113A, RP2, RPGR, RPL10, RPL36A, RPL39, RPS4X, RPS6KA3, RPS6KA6, RRAGB, SAT1, SCML1, SCML2, SH3BGRL, SH3KBP1, SLC10A3, SLC16A2, SLC25A43, SLC25A5, SLC25A6, SLC35A2, SLC38A5, SLC6A8, SLC9A6, SLC9A7, SMARCA1, SMC1A, SMIM10, SMS, SNX12, SPIN2B, SPIN3, SPIN4, SRPX, SRPX2, SSR4, STAG2, STARD8, STK26, STS, SUV39H1, SYAP1, SYTL4, TAB3, TAF1, TAF9B, TBC1D25, TBC1D8B, TBL1X, TCEAL3, TCEAL4, TCEAL7, TCEANC, TFE3, THOC2, TIMM17B, TIMP1, TMEM164, TMEM185A, TMEM187, TMEM47, TMSB4X, TRAPPC2, TREX2, TRMT2B, TRO, TSC22D3, TSPAN6, TSPYL2, TXLNG, UBA1, UBE2A, UBL4A, UBQLN2, UPF3B, UPRT, USP11, USP9X, UTP14A, VAMP7, VBP1, VCF2, VMA21, WDR13, WDR44, WDR45, WWC3, XG, XIAP, XPNPEP2, YIPF6, YY2, ZBED1, ZBTB33, ZC4H2, ZDHHC9, ZFX, ZMYM3, ZNF182, ZNF185, ZNF275, ZNF280C, ZNF41, ZNF449, ZNF630, ZNF674, ZNF75D, ZNF81, ZRSR2, ZXDB

Column: mmc7.xlsx-S6F-Table_S6F_Xa_only_gene_lists_for_determining_skewed_XCI; mmc7.xlsx-S6F-Unnamed_1
Genes (92): ACSL4, AMMECR1, ARMCX3, BCAP31, BRCC3, CCDC22, CCNQ, CENPI, CETN2, CHIC1, CHST7, CTPS2, CUL4B, DMD, DOCK11, DYNLT3, EDA2R, EMD, ENOX2, EOLA2, FAM156A, FAM199X, FAM3A, FANCB, FTSJ1, GRIPAP1, HMGB3, HNRNPH2, HSD17B10, HTATSF1, INTS6L, KIF4A, KLHL15, LAMP2, LAS1L, MAGED2, MAGT1, MECP2, MOSPD2, NBDY, NDUFA1, NONO, NXT2, OCRL, OTUD5, PGK1, PHF8, PIGA, POLA1, PPP1R3F, PRAF2, PRPS1, PRPS2, PSMD10, RAB39B, RBMX, RNF113A, RPL10, RPL39, SH3KBP1, SLC10A3, SLC25A14, SLC25A53, SLC38A5, SLC9A7, SPIN3, STEEP1, TAB3, TCEAL1, TCEAL3, THOC2, TMEM187, TMLHE, TSC22D3, TSPYL2, TSR2, UBL4A, UPF3B, UPRT, UTP14A, VMA21, WDR13, WDR44, WDR45, ZBTB33, ZC4H2, ZMYM3, ZNF280C, ZNF449, ZNF630, ZNF674, ZNF81

Column: mmc7.xlsx-S6F-Unnamed_3; mmc7.xlsx-S6F-Unnamed_4
Genes (156): ABCB7, ACOT9, ACSL4, AIFM1, AMOT, APEX2, APOO, APOOL, ARAF, ARMCX1, ARMCX2, ARMCX3, ARMCX4, ATP11C, ATP6AP1, ATP6AP2, ATP7A, BCLAF3, BCOR, BCORL1, BEX3, BRCC3, C1GALT1C1, CASK, CCDC22, CCNQ, CDKL5, CETN2, CHST7, CSTF2, CUL4B, DIAPH2, DKC1, DNASE1L1, DOCK11, DYNLT3, EBP, ELK1, ENOX2, EOLA2, ERCC6L, FAM199X, FAM3A, FAM50A, FANCB, FLNA, FMR1, FTSJ1, FUNDC2, GLA, GPC4, GPRASP2, GPRASP3, GRIA3, HCCS, HNRNPH2, HPRT1, HSD17B10, HTATSF1, IDH3G, IDS, IGBP1, IL13RA1, IRAK1, KLHL15, KRABD4, LAMP2, LAS1L, MAGED1, MAGEH1, MAP7D3, MCTS1, MED12, MMGT1, MORF4L2, MOSPD2, MSN, NKAP, NONO, NUDT10, NUDT11, NXT2, OCRL, OTUD5, PABIR2, PBDC1, PDHA1, PGK1, PGRMC1, PIGA, PIR, PJA1, PLP2, PLXNA3, PLXNB3, POLA1, PRAF2, PRPS2, RAB39B, RAP2C, RBM10, RBM41, RBMX, RLIM, RP2, RPGR, RPL10, RPL39, RRAGB, RTL8A, RTL8C, SCML1, SLC25A14, SLC25A5, SLC35A2, SLC9A6, SLC9A7, SMIM10, SMS, SNX12, SRPX2, STAG2, STEEP1, SUV39H1, SYTL4, TAF1, TAF9B, TBC1D25, TCEAL1, TCEAL3, TCEAL4, TCEAL8, TIMM17B, TIMM8A, TMEM47, TREX2, TRMT2B, TSPAN6, UBL4A, UPRT, UXT, VBP1, VCF2, VMA21, WDR13, WDR44, WDR45, ZBTB33, ZDHHC9, ZNF182, ZNF185, ZNF275, ZNF449, ZNF75D, ZXDA, ZXDB

Column: mmc7.xlsx-S6G-Table_S6G_Allelic_ratios_for_Chr_X_genes_without_highly_skewed_samples
Genes (174): ABCD1, ACOT9, AIFM1, AKAP17A, AMMECR1, AMOT, APOO, ARHGAP4, ARHGAP6, ARMCX1, ARMCX3, ARMCX6, ARSD, ASMTL, ATP11C, ATP6AP1, ATP7A, BEX2, BEX4, BGN, BRCC3, BRWD3, BTK, C1GALT1C1, CA5B, CCDC22, CD99, CD99L2, CENPI, CETN2, CHIC1, CHM, CLIC2, CXorf38, DDX3X, DHRSX, DKC1, DNASE1L1, DOCK11, DYNLT3, EDA2R, EIF1AX, EIF2S3, ELF4, ERCC6L, FAM199X, FAM50A, FHL1, FLNA, FMR1, G6PD, GABRE, GDI1, GEMIN8, GPR174, GRIA3, GRIPAP1, GTPBP6, GYG2, HCFC1, HDAC8, HEPH, HMGB3, HNRNPH2, HTATSF1, HUWE1, IDS, IL3RA, ITM2A, KDM6A, KIF4A, KLHL15, LAMP2, MAGED1, MAGED2, MAGEH1, MAMLD1, MAP7D3, MBNL3, MBTPS2, MECP2, MED12, MED14, MID1, MID1IP1, MORC4, MORF4L2, MOSPD1, MPP1, MSL3, MTMR1, MXRA5, NHSL2, NXT2, P2RY10, P2RY8, PDK3, PGK1, PHF6, PIGA, PIR, PJA1, PLCXD1, PLS3, PNPLA4, POLA1, PRKX, PRPS2, PUDP, RAB39B, RAP2C, RBBP7, RBM3, RBM41, RLIM, RPL10, RPS4X, RPS6KA3, RRAGB, SASH3, SAT1, SH3BGRL, SLC10A3, SLC25A43, SLC25A5, SLC25A6, SLC9A6, SLC9A7, SMC1A, SNX12, SOWAHD, SPIN3, STK26, STS, SYAP1, TAB3, TAF9B, TBC1D25, TBC1D8B, TBL1X, TCEAL4, TCEANC, TFE3, TIMM17B, TIMP1, TLR7, TMEM47, TMSB15B, TMSB4X, TRAPPC2, TRMT2B, TSPAN6, UBA1, UPRT, USP9X, UTP14A, VAMP7, VBP1, VMA21, WDR44, WWC3, XG, XIAP, ZBED1, ZBTB33, ZDHHC9, ZFX, ZMYM3, ZNF185, ZNF275, ZNF280C, ZNF41, ZNF75D, ZRSR2

Column: mmc4.xlsx-S3A-Unnamed_1
Caption: (false discovery rate [FDR] < 0.05), while another isoform’s ΔEX did not (Figure S7; **Table S3**)  Table S3. Linear regression results for expressed PAR and NPX transcript isoforms, related to Figures 2 and S7
Genes (388): ABCB7, ABCD1, ACOT9, ACSL4, AFF2, AIFM1, AKAP17A, ALG13, AMER1, AMMECR1, AMOT, AP1S2, APEX2, APOO, APOOL, AR, ARAF, ARHGAP4, ARHGAP6, ARHGEF6, ARHGEF9, ARMCX1, ARMCX2, ARMCX3, ARMCX4, ARMCX5, ARMCX6, ARSD, ASMTL, ATG4A, ATP11C, ATP6AP1, ATP6AP2, ATP7A, ATRX, BCAP31, BCLAF3, BCOR, BCORL1, BEX1, BEX3, BEX4, BGN, BRCC3, BRWD3, BTK, C1GALT1C1, CA5B, CASK, CCDC120, CCDC22, CCNQ, CD99, CD99L2, CDK16, CDKL5, CENPI, CETN2, CFP, CHIC1, CHM, CHST7, CLCN5, CLIC2, CMC4, COX7B, CSTF2, CTPS2, CUL4B, CXCR3, CXorf38, CYBB, CYSLTR1, DDX3X, DHRSX, DIAPH2, DKC1, DLG3, DMD, DNASE1L1, DOCK11, DYNLT3, EBP, EDA2R, EFNB1, EIF1AX, EIF2S3, ELF4, ELK1, EMD, ENOX2, EOLA1, EOLA2, ERCC6L, F8, F8A1, F8A3, FAAH2, FAM120C, FAM156A, FAM199X, FAM3A, FAM50A, FANCB, FGD1, FHL1, FLNA, FMR1, FOXO4, FTSJ1, FUNDC1, FUNDC2, G6PD, GABRE, GDI1, GEMIN8, GK, GLA, GNL3L, GPC4, GPKOW, GPR173, GPR174, GPRASP2, GPRASP3, GRIA3, GRIPAP1, GSPT2, GTPBP6, GYG2, HAUS7, HCCS, HCFC1, HDAC6, HDAC8, HEPH, HMGB3, HMGN5, HNRNPH2, HPRT1, HSD17B10, HTATSF1, HUWE1, IDH3G, IDS, IGBP1, IKBKG, IL13RA1, IL13RA2, IL2RG, IL3RA, INTS6L, IQSEC2, IRAK1, ITM2A, JADE3, KCND1, KDM5C, KDM6A, KIF4A, KLF8, KLHL15, KRABD4, LAGE3, LAMP2, LAS1L, LDOC1, LRCH2, MAGED1, MAGED2, MAGED4B, MAGEE1, MAGEH1, MAGT1, MAMLD1, MAP7D3, MBNL3, MBTPS2, MCTS1, MECP2, MED12, MED14, MID1, MID1IP1, MID2, MMGT1, MORC4, MORF4L2, MOSPD1, MOSPD2, MPP1, MSL3, MSN, MTM1, MTMR1, MXRA5, NAA10, NAP1L3, NBDY, NDUFA1, NDUFB11, NHS, NHSL2, NKAP, NKRF, NONO, NSDHL, NUDT11, NXT2, OCRL, OFD1, OGT, OPHN1, OTUD5, P2RY10, P2RY8, PABIR2, PABPC5, PBDC1, PDHA1, PDK3, PDZD11, PGK1, PGRMC1, PHF6, PHF8, PHKA2, PIGA, PIM2, PIN4, PIR, PJA1, PLCXD1, PLP2, PLS3, PLXNA3, PLXNB3, PNPLA4, POLA1, PORCN, PPP1R3F, PPP2R3B, PQBP1, PRAF2, PRDX4, PRICKLE3, PRKX, PRPS1, PRPS2, PRRG1, PSMD10, PUDP, RAB33A, RAB39B, RAB9A, RADX, RAP2C, RBBP7, RBM10, RBM3, RBM41, RBMX, RBMX2, RENBP, RLIM, RNF113A, RP2, RPGR, RPL10, RPL36A, RPL39, RPS4X, RPS6KA3, RPS6KA6, RRAGB, RTL5, RTL8A, RTL8B, RTL8C, SASH3, SAT1, SCML1, SCML2, SEPTIN6, SH3BGRL, SH3KBP1, SLC10A3, SLC16A2, SLC25A14, SLC25A43, SLC25A5, SLC25A53, SLC25A6, SLC35A2, SLC38A5, SLC6A8, SLC9A6, SLC9A7, SMARCA1, SMC1A, SMIM10, SMS, SNX12, SOWAHD, SPIN4, SRPX, SRPX2, SSR4, STAG2, STEEP1, STK26, STS, SUV39H1, SYAP1, SYTL4, TAB3, TAF1, TAF9B, TASL, TBC1D25, TBC1D8B, TBL1X, TCEAL1, TCEAL3, TCEAL4, TCEAL7, TCEAL8, TCEAL9, TFE3, THOC2, TIMM17B, TIMM8A, TIMP1, TLR7, TMEM164, TMEM185A, TMEM187, TMEM47, TMLHE, TMSB4X, TRAPPC2, TRMT2B, TRO, TSC22D3, TSPAN6, TSPYL2, TSR2, TXLNG, UBA1, UBE2A, UBL4A, UBQLN2, UPF3B, UPRT, USP11, USP27X, USP9X, UTP14A, UXT, VAMP7, VBP1, VMA21, WAS, WDR13, WDR44, WDR45, WWC3, XG, XIAP, YIPF6, YY2, ZBED1, ZBTB33, ZC4H2, ZDHHC9, ZFX, ZMYM3, ZNF182, ZNF185, ZNF275, ZNF280C, ZNF41, ZNF449, ZNF75D, ZNF81, ZRSR2, ZXDA, ZXDB

Column: mmc4.xlsx-S3B-Table_S3B_Gene_isoform_categories
Genes (170): ABCB7, ACOT9, ACSL4, AFF2, AKAP17A, ALG13, AMOT, AP1S2, ARAF, ARHGAP4, ARHGEF6, ARHGEF9, ARMCX2, ARMCX3, ATP11C, ATP7A, ATRX, BCAP31, BCLAF3, BCOR, BCORL1, BEX3, BRCC3, CA5B, CASK, CCNQ, CD99, CDK16, CENPI, CSTF2, CTPS2, CUL4B, CXorf38, DDX3X, DIAPH2, DMD, DOCK11, EDA2R, EIF1AX, ELF4, ELK1, EOLA2, ERCC6L, FAM3A, FHL1, FLNA, FMR1, FTSJ1, G6PD, GEMIN8, GK, GNL3L, GPRASP2, GRIA3, HCCS, HCFC1, HDAC8, HEPH, HMGB3, HTATSF1, HUWE1, IDS, IKBKG, IL2RG, IQSEC2, IRAK1, JADE3, KDM5C, KDM6A, KRABD4, LAMP2, LAS1L, MAGED1, MAGED2, MAGED4B, MAGT1, MAMLD1, MBNL3, MECP2, MED12, MID1, MID1IP1, MORC4, MORF4L2, MSL3, NAA10, NDUFB11, NHS, NHSL2, NONO, NSDHL, OCRL, OFD1, OGT, OTUD5, P2RY10, PABIR2, PDHA1, PDK3, PDZD11, PHF6, PHF8, PJA1, PLCXD1, PLS3, PNPLA4, POLA1, PQBP1, PRPS1, RAB9A, RAP2C, RBBP7, RBM10, RBM3, RBM41, RBMX, RLIM, RPL10, SAT1, SCML1, SEPTIN6, SH3KBP1, SLC10A3, SLC35A2, SLC6A8, SLC9A6, SLC9A7, SMARCA1, SMC1A, SPIN4, STAG2, STEEP1, STK26, TAB3, TAF1, TBC1D8B, TBL1X, TCEAL1, TCEAL3, TCEAL4, TCEAL8, TCEAL9, THOC2, TIMM17B, TIMP1, TMEM164, TMLHE, TMSB4X, TRAPPC2, TRMT2B, TRO, TSC22D3, UBA1, UBE2A, UPRT, USP9X, UTP14A, UXT, WDR13, WDR45, XG, XIAP, YIPF6, ZBED1, ZDHHC9, ZFX, ZMYM3, ZNF182, ZNF275, ZNF41
